Paper: PMC8463310
Gene lists read by software from the paper's tables and supplementary files (Rummagene). Names were converted to human gene symbols, whatever the organism studied; row order is not kept.

Column: mmc7.xlsx-CoV_I-Reference_publication; mmc7.xlsx-HCQ-Reference_publication; mmc7.xlsx-DEX-Reference_publication; mmc7.xlsx-TOZ-Reference_publication; mmc7.xlsx-CAM-Reference_publication; and 14 more
Caption: Supplementary data 7
Genes (129): STAT1, ZFP36L2, LDHA, HLA-DRB5, IFITM2, UBC, IL32, LTB, RNF213, HSPA5, TPT1, CCR2, GRN, ETS1, CD14, DTX3L, VCAN, EEF1D, SIGLEC1, ITGAM, SRGN, EEF1B2, HLA-DQA1, FCGR3A, EPSTI1, SAMD9, RSAD2, HLA-C, KLF6, LYZ, GOLGA8A, RIPOR2, CCR1, HLA-DQB1, RBM39, HLA-B, B2M, SLC25A6, ISG15, OAS3, LCP1, GNS, SELL, JCHAIN, PSAP, FKBP5, TNFAIP3, TMEM123, SP100, NOP53, LAP3, NACA, IFITM3, FCN1, HLA-DRA, EEF1A1, PTPRC, JUN, PLBD1, EIF4B, HLA-E, OAS2, CTSA, H3-3B, PLAC8, TSC22D3, NFKBIA, PNRC1, EEF2, TMSB4X, OTOF, IFIT1, MYOM2, CD52, EIF3L, HLA-DPA1, EIF1, PARP9, TRIM22, JUNB, HLA-DMB, HLA-A, PFDN5, S100A8, IFIT3, S100A12, RACK1, IFI44L, HSPA8, FPR1, GIMAP7, SAMD9L, GNLY, IL7R, DDX17, GOLGA8B, EIF2AK2, EIF3C, PIM1, JAK1, CD163, CD63, PRDM1, CX3CR1, ADAR, CKAP4, HLA-DPB1, MX1, S100A9, DUSP1, MNDA, MX2, PABPC1, S100A4, UBA52, FOS, LGALS3BP, ACTG1, IFI27, IFI44, CD74, TTN, PLSCR1, TXNIP, IFI6, XAF1, NAP1L1, HLA-DRB1, AHNAK

Column: mmc5.xlsx-CoV_FI-Reference_publication; mmc5.xlsx-HCQ-Reference_publication; mmc5.xlsx-DEX-Reference_publication; mmc5.xlsx-TOZ-Reference_publication; mmc5.xlsx-CAM-Reference_publication; and 14 more
Caption: Supplementary data 5
Genes (166): HLA-DPB1, MAPK14, MYL6, MPO, HLA-A, HLA-DQA1, HMGN2, FOS, ERAP2, ISG15, IL17RA, PTPRCAP, TNFAIP2, HLA-DQB1, UTRN, PABPC1, CTSD, SORT1, CCNI, HNRNPA2B1, APOBEC3A, OAS3, CENPF, SAMD9, ETS1, DDX17, PTPRC, SAMD9L, FCN1, SYNE2, VCAN, S100A12, CDC42EP3, IFITM3, RSAD2, TMEM176B, FCGR3A, JUN, GADD45B, GBP2, HLA-F, H1-0, EEF1A1, UBA52, NAP1L1, OAS2, SRSF5, CTSS, GAPDH, DDX60, BANK1, IFI27, SMAP2, HLA-DQA2, SLC2A3, MX2, SRRM2, CFL1, PGD, IRF1, MS4A1, PNRC1, MS4A7, GCA, MKI67, EIF2AK2, F13A1, RSRP1, HBB, ISG20, CCR1, TXNIP, S100A8, TRIM22, AKAP13, DDX5, MNDA, IFI6, LTB, ACSL1, IFI44L, HLA-B, TPT1, NOP53, LDHA, NAIP, EEF2, RACK1, CD52, HLA-DRB1, GLUL, ADAR, B4GALT5, TNFSF10, HLA-E, FCGR1A, GBP5, NBPF10, LAP3, CD79A, RETN, EIF1, AHNAK, LGALS1, SLC25A6, LYZ, SP110, RNF213, TMSB10, GBP1, SLAMF7, RESF1, SERPINB1, S100A9, CD63, IFI44, SF3B1, CST3, ENO1, TNFRSF1B, MCEMP1, CD247, SIGLEC1, NIBAN1, STAT1, PARP14, PNISR, CD38, MX1, TGFBI, XAF1, IFI16, SWAP70, FGFBP2, HSP90AB1, IFIT1, FTL, PLAC8, ACTB, HLA-C, MS4A4A, SLC38A1, GNLY, CXCL8, GRN, EIF4B, HBA2, ZFP36L2, RNASE2, PSAP, CD74, DUSP6, PIM1, SP100, TSPO, TOP2A, SOCS3, JAK1, TYMP, GNAS, PARP9, WARS1, HLA-DRA, BTG1, IFIT3, HLA-DPA1

Column: mmc9.xlsx-CoV_O-Reference_publication; mmc9.xlsx-HCQ-Reference_publication; mmc9.xlsx-DEX-Reference_publication; mmc9.xlsx-TOZ-Reference_publication; mmc9.xlsx-CAM-Reference_publication; and 14 more
Caption: Supplementary data 9
Genes (139): TAP1, CD46, RELB, MS4A1, HLA-DRA, CD4, LILRA5, GP1BB, NFKB2, ITGAM, GNLY, LCK, IL18R1, CCR8, HLA-DMA, LILRB2, CD74, CD274, LILRA3, TGFBI, CSF3R, CTSS, CD8A, IL6ST, LTA, LTBR, MCL1, NFKBIA, CD82, KLRB1, CD79A, CLEC4E, IL10RA, CARD9, HLA-DPA1, ATG7, SLAMF6, TNFSF4, JAK1, BID, ICAM1, PPBP, TRAF1, TNFAIP3, HLA-DQB1, MR1, DPP4, NOTCH2, IRF8, IRAK4, MYD88, ITGA5, FCER1G, CD3E, LILRA6, KCNJ2, NOTCH1, CD28, HLA-DOB, TAL1, CCL23, ICOS, TNFRSF10C, LEF1, CCR7, TCF7, NFKB1, CTNNB1, ITGA2B, PDCD1LG2, CHUK, FCGR2A, STAT5B, TNFRSF13C, CD40, IRAK2, SERPING1, BCL2, FCGR2B, FKBP5, CD14, HLA-DRB1, ETS1, CD7, IL1B, ITLN1, ITGB1, TNFAIP6, CCL5, NOD2, GBP1, ICOSLG, SELL, MAP4K4, CD164, CFB, LILRA2, CXCL10, IL7R, CD8B, CXCR1, TLR5, TLR8, NT5E, NFKBIZ, CD22, NLRP3, SYK, IL1RN, NFIL3, IL4R, MARCO, HLA-DQA1, BCL3, HLA-DRB3, IFNAR2, KLRC4, TLR1, CCR6, TLR4, C4BPA, CD19, CD160, MALT1, MIF, SOCS3, IKBKG, CD40LG, KLRC3, TIGIT, CD27, PAX5, GFI1, HLA-DPB1, SMAD5, CASP1, JAK3, HLA-DMB, LILRB4

Column: mmc1.xlsx-CoV_S-Reference_publication; mmc1.xlsx-HCQ-Reference_publication; mmc1.xlsx-DEX-Reference_publication; mmc1.xlsx-TOZ-Reference_publication; mmc1.xlsx-CAM-Reference_publication; and 14 more
Caption: Supplementary data 1
Genes (137): EPSTI1, MYD88, CDKN2B, CCR1, RNASE2, MXD1, SFI1, OAS1, PLBD1, AGPAT2, DYNLT1, DOCK9, QSOX1, GPR84, CSRNP1, WIPI1, METTL9, SAP30, CLEC4E, PLIN3, SAMSN1, SERPINB1, ESYT1, ELL2, FAM89A, SLPI, PELI1, ABLIM1, TCN1, C1QB, TNFAIP6, EMP1, NFATC2, S100A9, IL4R, IFITM3, IFITM2, MLKL, BCL2A1, MS4A4A, ANAPC1, DTHD1, FRMD4B, SVIP, DAPP1, YIPF1, G0S2, PARD6B, MARCO, ZNF331, HCAR2, YWHAE, MERTK, GRN, LCN2, LDHA, LRPAP1, SELL, PNRC1, FCGR1A, PROK2, IFITM1, MNDA, PAN2, CCRL2, SPTLC2, RPH3A, CEACAM1, CEACAM6, STEAP4, NMI, TPST1, TNFSF10, CTSA, CEP19, CYP19A1, CXCL1, C1QC, MARCKS, ARLN, SIRPB1, FGD4, REPS2, TNFSF13B, RNASE3, CXCR2, IL1R2, CRISP3, EMILIN2, LMO7, FKBP5, PSTPIP2, FAM8A1, BASP1, CD4, NAMPT, GLDN, LGALS1, CCL4, HMGB3, LTA4H, PPIB, JUND, CCDC71L, TTC19, SIAH2, VIM, ECHDC3, MZB1, PRMT7, CASP4, UBE2J1, SH3RF1, ACVR1B, TIMP2, SAT1, C3AR1, TIFA, ALPL, S100A8, CPSF3, MAOA, LIPA, MOB3C, CXCL10, S100A12, TTC9, ATP6V0A1, ARHGAP29, MAFG, FCGR3B, STAT1, NT5DC2, NOP10, ADAMTS2, IFNGR2, KIAA0930

Column: mmc3.xlsx-RA-Reference_publication; mmc3.xlsx-HCQ-Reference_publication; mmc3.xlsx-DEX-Reference_publication; mmc3.xlsx-TOZ-Reference_publication; mmc3.xlsx-CAM-Reference_publication; and 14 more
Caption: Supplementary data 3
Genes (865): ICAM1, SLC40A1, CRYZL1, EIF4A2, PLEKHG2, KLHL3, NCDN, LMNB1, RBPJ, VIPR1, SERPINE2, CHAC1, TLE2, MAPK12, TNFRSF18, SPSB1, PRKCA, SLC41A1, CSF2RB, ZWINT, HSPA5, ECSCR, YARS1, PLEKHO2, WIPF1, TRIP13, BMF, HAVCR1, PMVK, NEU1, DBP, TP53INP2, RYBP, MYO7A, RCC2, ETV7, NHS, CSF2, PDCL3, CDK2, DUSP4, CCR5, RIMKLB, GNPDA1, BCL3, CDC25B, SPATA2, LAP3, PRKN, EGR3, AXIN2, MMP9, CYP4V2, LMNB2, UBALD1, CPNE7, PSMD8, ABHD5, SLC1A5, TRIP10, TRIM25, TGFB1I1, MSH6, MARK4, TMC8, MCAM, ATP5MGL, PDCD1, H2BC17, IRF7, ZNF276, EGR2, NAMPT, PRKAB2, STMN3, CNTNAP1, EPHB4, KIF23, CNP, RPS25, MAN1A1, SIPA1L1, ADIPOR2, SLC27A2, MAPKAP1, SYAP1, STIP1, PPM1N, KIAA0232, TET2, KIF20A, TROAP, SLC7A5, RPS10, NIBAN1, MCM4, HMGB3, DNAJC6, SRSF8, ARHGAP9, STX11, CDCA8, ICAM2, CWC25, GPI, PMF1, FRMD4B, BLOC1S4, ADGRL1, SGSM3, GUCD1, PLEKHB1, CDK1, CYFIP2, KIF18A, CPPED1, SPAG5, NBPF1, MT2A, INCENP, JPT1, ARHGEF18, TCF7, KLHL32, DTL, TTC7A, PGAM1, BCL6, RAD54L, MAPK11, CAMK1, CCDC74B, SLA, TXLNA, GRK6, ADRA2B, PMEPA1, TSPAN18, SNX8, ZNF652, IL11RA, ARHGEF40, APBA2, SPC24, CD151, PLK4, ACSL1, FKBP1A, TTYH3, CLIC1, CCNA2, CDKN3, HASPIN, GALNT12, NDFIP2, KIF14, BCAT1, GCSAM, CDYL2, DYRK3, ATP8B4, H3C4, ARHGEF2, EMP1, PDGFA, ZNF282, AURKA, TTC24, HK2, ARRDC4, SMIM14, RPS8, CD74, ESPL1, NFKBIE, GPR68, MAP2K6, RPL13A, IL4I1, TIAM2, EPHX2, CDC42SE1, TRIM44, CCRL2, ARHGAP11B, RCAN3, CASP9, RPL3, FBXO48, FLOT2, SPPL2A, FAM117A, ABCA1, MFAP1, CHAF1A, RHOB, ZNF839, IQGAP1, MAF, SLC9A1, KIF4A, SLF1, TMIE, SEC14L1, JSRP1, MSRB1, PTCH2, MTFR2, CEP152, SH3TC1, FSCN1, CCL20, C3AR1, SLC38A2, VDR, FOXM1, SRF, TASL, CCL3L3, PEA15, IL21R, SMAD7, PICALM, FAM117B, MTHFD1, CXCR6, DPH5, CH25H, ANKMY1, VLDLR, TUBB3, SLC35E4, HAGHL, PDZD4, UBE2G2, ATF3, PARD6G, DIS3L2, LUZP1, BBS9, ZDBF2, GNG7, GADD45G, RNF214, PPP1R2, GPRIN3, H2BC3, PTGFRN, SLC16A3, GNA12, CDT1, SGO1, SH2D3A, MICAL2, SMTN, KPNA2, GALNT1, LAIR1, CD80, HJURP, NAP1L2, FANCG, PREP, YWHAH, SPATS2L, SLC20A1, H3C13, AK5, PTPA, TNFRSF1B, MPDU1, NOL9, NUSAP1, TMEM140, EXO1, HBEGF, RNF144A, MORC2, FYN, FAM167A, FCGBP, NUBP1, SEMA7A, JAG2, FHOD1, TP73, DNAJB11, GARIN4, TICRR, KIF20B, GAS2L1, SREBF2, PTP4A3, GPR137B, KLF12, PLEKHB2, MTHFD1L, ARHGAP11A, C1orf162, IRF8, KYAT1, TTC9, NEDD9, FAM20C, IFIT1, HNRNPA0, ZEB1, QTGAL, RAB37, KANK2, KIF2C, CDCA5, CLOCK, LRP1, KNL1, CNIH2, H3C10, SLC18B1, DLG5, PIM3, WARS1, EGR1, BUB1, CUX1, MKI67, WBP1, CCDC183, PLAAT3, AMMECR1, RRBP1, TRPC1, SCCPDH, H2AC12, RPL36, CDC50B, GDPD1, PLEKHG5, ALOX5AP, ADPRH, SDCBP2, GDE1, ITGA5, TNF, THRA, TRAF3, GTSE1, NAT1, CCDC9, CENPN, HLF, SMYD5, GPSM2, TMEM63A, APOBEC3H, DAPK2, SNAPIN, NFKBIB, VSIR, SHCBP1, PAIP2B, OR52N4, RUNX3, NOTCH1, PABIR2, CKS1B, CTLA4, LMTK3, DTX1, SPC25, CDCA2, ZFYVE1, ASF1B, EDARADD, FANCI, TANK, RFWD3, CKAP2L, HIP1, FOXO1, SIGIRR, NUF2, DUSP10, FES, MIS18BP1, NANS, SCNN1D, MTCH2, VEGFA, CENPA, PPARG, HEXIM1, SVIL, CDKN2C, CEP55, LIMK1, CCDC184, TTC3, RMI2, SQSTM1, ADAM12, KLF2, BCL2L11, TNFRSF12A, RASSF3, EEIG2, PI16, SACK1D, CIT, CHFR, GNG4, DYNC2I2, ANLN, HAVCR2, LIMD2, PHTF1, NCAPG, C2orf15, MAST2, SNX9, ZSWIM7, TXNIP, GALT, FKTN, TMEM131L, P4HA2, PLK1, LIF, STAT3, RHBDD2, TEAD3, TENM1, SLC25A44, DTWD2, WNT7A, PDLIM7, MYBL2, RPLP2, IGIP, POU6F1, TENT5C, CRIP2, KIF11, GALM, RIC8B, TOP2A, CORO1C, SFI1, CREBL2, LGALS3, G0S2, MCM2, ZCWPW1, SLC35A2, LAYN, KCNH2, SLC33A2, RUMY2, KCNA3, SPAG4, CARS1, NAB1, H2AC4, RANBP6, WWTR1, CSF1, TMEM42, SKIL, NFKBIA, TPX2, SLC29A2, VSIG1, PLAC8, H2BC12, ATP6V1A, TIMP2, EML5, IL21, PBK, MAGEE1, PLXNB2, TMED8, ZNF589, H2BC14, TOX2, NDRG2, MTSS1, TRAPPC14, HPRT1, ISG15, VPS9D1, AEBP1, HMOX1, NOSIP, TNFAIP8, DDX5, CENPF, EML4, DLGAP5, MAP1LC3A, IFT38, PIP4K2C, CKAP2, TTBK1, PROB1, GNLY, C3orf18, CKS2, EEF1G, DOCK9, LRRC14, ASTL, TCP11L2, IFI30, SDC4, RPL38, TPRG1L, ZNF467, RPS27, TXK, TRPS1, ABCG1, CCNB2, NR3C2, PAQR4, PKMYT1, PLIN2, RPL32, RASGRP2, GLDC, PLXDC2, UBE2S, USP35, H4C9, TK1, GTF2IRD2B, SAMSN1, IER3, C2CD4B, CCNG2, NFKB2, NTRK1, VDAC1, IQGAP3, NR4A1, SH2D2A, SRGN, TYMS, RAB11FIP1, CD109, TFRC, CLSTN3, FCGRT, PCED1A, GABARAPL1, ATXN7L2, WHRN, NCF4, ALDOC, PRDM15, KIFC1, TMOD2, LMLN, PTPN7, REEP2, RIPOR2, PTPN13, PPP1R16B, BNIP3L, NCAPG2, RPL5, ZFP14, H2AC25, WNK1, BHLHE40, TPI1, KIF15, HMGXB4, TREX1, ERI3, TMEM143, HSH2D, ARHGEF12, TSPAN32, BTD, MZB1, SEMA3G, TIMELESS, IFI16, H2BC9, PFKFB3, GPC2, WDR62, TUBA1B, TFIP11, ENO1, BCL9L, BBOF1, ZMYM1, KIAA1328, ADD3, IL7, LDLR, GRAP2, ULBP3, TBC1D10C, GPA33, MELK, CLSPN, RGS1, OASL, ZSWIM5, ITGA6, FURIN, TP63, SEMA5A, SYTL1, ZBTB14, ULBP2, CXCL13, UHRF1, TMEM175, DHRS1, CDCA3, VSIG10, ADPRM, JAKMIP1, H2AC16, GEM, KSR1, GSTK1, FZD5, RSKR, NOCT, SLC43A3, LARGE2, CDC6, STRIP2, TMPO, LDLRAP1, AIRE, GINS4, SERTAD1, RAP1GAP2, PRKAR1A, FBXO5, E2F8, ATP1B3, CTNNA1, TRIB1, UBA7, STAU1, BIRC5, EED, ARHGAP5, TLE4, PLEC, PTPN6, EIF2AK3, RELB, KCNH4, H3C12, SYNJ2BP, RABL2A, RGS16, LRRC2, MYO1E, PHLPP1, H2AC13, SYDE2, BATF, H2AC14, RPS4X, RPL27, PLPP2, CD83, SLC16A1, JADE2, ACVR1C, SOX8, PTTG1, NRSN2, FAM220A, FAM124B, ACTN4, GNA15, PIMREG, PTGDS, PLA2G12A, SMAP2, LRP8, NEFL, SLCO4A1, LEF1, SURF4, KCNK5, C6orf120, CAPZA1, ZFP36, SORL1, ITGAE, CTSH, ZNRF1, SLC39A1, AURKB, EEF1B2, PRDM1, H3C7, NEURL4, CDH23, PLEKHA1, ZC3H12C, SYT11, STIL, CENPM, DNAJA1, DUSP1, CDKN1A, MBLAC2, COL5A1, CDC25C, RPS18, GTF2IRD1, DCHS1, TMCO1, SLC1A4, ARHGAP15, CKAP5, TCEA3, NASP, MRNIP, TYMP, ECRG4, PCTP, CTSD, NARF, H2AX, RECQL4, ITGAX, INPP4B, H2BC26, AGPAT2, CYP4F12, LMF1, C11orf21, CD86, SLC25A45, SUGCT, MTHFD2, PRPF40B, AKT3, AKAP5, CCL3, LAG3, SNAP47, EZH2, ITGA2, ANKRD35, C12orf57, BBS2, RASGEF1B, BLTP3B, TCF19, PDCL, TTK, RPS5, CD9, CHP1, MCM6, CHERP, EPOP, FLOT1, PDE4A, CANT1, BCL2L1, KIF24, SNURF, DUSP6, KICS2, GAPDH, TNFSF4, TERF2, PLEKHN1, H2BC11, ATP10D, GABPB1, IL10, RPL11, RACGAP1, RPL26, MT1E, TSPAN13, EVC, ISM1, DEPDC1B, PPAN, SGMS1, H3C2, RPS12, H2AC7, MAPRE2, GTF3C4, H4C11, SCML4, RDH10, UBTF, CDC42EP4, SLC2A8, SPRED2, ANKS6, TLE3, PAK1, ARHGEF39, KCTD20, HSPA2, SLC12A9, SH3BP5, SLC35E1, IFNG, ACSM3, ARHGAP23, IRF4, NR3C1, ABLIM1, NR4A3, SCD, NSD2, SYNGR3, RPL10A, SNTB1, SERPINB6, SKA1, MPI, ASPM, FABP5, CD68, CDC42BPG, OSBP2, TARS1, ZNF267, SEMA4C, RUMY1, PHLDA1, CDC20, KLF3, UBE2C, LZTR1, LDHA, ZCCHC24, PAK2, BUB1B, CCNF, ZBED2, NOXA1, MPZL3, MPST, SDCBP, DOCK5, SUPT3H, RPS6, CTSZ, ITPRID2, SIPA1L2, UNC119, IL2RB, PPIF
